Paper: PMC9385553
Source: Rummagene, which extracts columns of genes from supplementary tables. Genes are given as human symbols even where the study used another organism, and not in the table's order.

Column: mmc2.docx-2-gene; mmc2.docx-4-gene; mmc2.docx-5-exposure; mmc2.docx-6-gene; mmc2.docx-7-exposure
Genes (11): ABCC4 ALDH3A2 BLK BTN3A1 FASN FBN1 KCNT1 PDE9A PLAU PSMA4 PTK2
